Paper: PMC5547940
Source: Rummagene, which extracts columns of genes from supplementary tables. Genes are given as human symbols even where the study used another organism, and not in the table's order.

Column: ijmm-40-03-0587.nxml--Gene
Caption: ligands, FZD receptors, ROR1 receptor, tankyrase and β-catenin as targets for anti-WNT signaling therapy (**Table II**)  Anti-WNT signaling therapeuticsWNTRSPO3FZDsFZD5FZD10ROR1AXINβ-catenin
Genes (34): APC, AXIN2, CCDC88C, CELSR1, CTNNB1, DVL1, DVL2, DVL3, FZD4, FZD5, FZD6, LRP5, LRP6, NDP, PORCN, PRICKLE1, PRICKLE2, RNF43, ROR2, RSPO1, RSPO2, RSPO3, RSPO4, SFRP4, SOST, VANGL1, VANGL2, WNT1, WNT10A, WNT10B, WNT3, WNT4, WNT5A, WNT7A

Column: ijmm-40-03-0587.nxml--Target
Caption: ligands, FZD receptors, ROR1 receptor, tankyrase and β-catenin as targets for anti-WNT signaling therapy (**Table II**)  Anti-WNT signaling therapeuticsWNTRSPO3FZDsFZD5FZD10ROR1AXINβ-catenin
Genes (5): AXIN1, FZD10, FZD5, ROR1, RSPO3
